Paper: PMC9500666
Source: Rummagene, which extracts columns of genes from supplementary tables. Genes are given as human symbols even where the study used another organism, and not in the table's order.

Column: metabolites-12-00803.nxml--a
Caption: s, with fluorescence signal collection at 60 °C. The primer sequences were shown in **Table 1**  Primers sequences for real-time quantitative PCR analysisGRP78DDIT3PPP1R15AHSPA2TRIB3ATF4HSPA6PERKEIF2αIRE-1αXBP1ATF6αGAPDH
Genes (10): ATF4, DDIT3, EIF2AK3, GAPDH, HSPA2, HSPA5, HSPA6, PPP1R15A, TRIB3, XBP1
